Gene lists read by software from the paper's tables and supplementary files (Rummagene). Names were converted to human gene symbols, whatever the organism studied; row order is not kept.

Genes (455): ABCA12 ABCG8 ABTB3 ACADS ACSS1 ADAMTS12 ADAT2 ADCY8 ADGRB1 ADGRL2 ADRA1D ADRA2B AGRN AKIRIN1 ALDH5A1 ANGPTL2 ANKFN1 ANKRD36C ANO3 ANTXRL ANXA8 APCDD1 ARHGAP42 ARHGEF37 ASCL2 ASGR2 ASRGL1 ATCAY ATG10 ATP2A2 ATP6V1C1 BACH2 BAHD1 BARD1 BHLHA15 BLCAP BMP6 BPIFA2 BPNT2 BSN C14orf39 C16orf90 C1orf21 C2orf76 C6orf132 CABP5 CABP7 CACNA1A CAMTA1 CARD18 CARS1 CBY2 CCDC125 CCDC174 CCDC61 CCM2L CCN1 CCN2 CCR4 CD84 CDC14A CDCA2 CDH17 CDH4 CDKAL1 CDX2 CEP128 CEP162 CHAT CHMP4B CHRAC1 CHRNA7 CIMAP2 CLTCL1 CLVS1 CMC1 CMYA5 CNBD1 COL14A1 COL23A1 COL24A1 CORO2B CPB1 CPLX1 CPM CRACD CREG1 CRHR1 CRHR2 CSH2 CSMD3 CSNK1D CSNK1G3 CSNK2A3 CTH CTNNA2 CTNNA3 CTRB2 CTTN CYP1A2 CYP4B1 CYTH3 DAB2IP DCDC2C DDIAS DDX27 DECR2 DEFB112 DENND1B DHX8 DISP3 DLG2 DMRTB1 DNAH12 DNAH6 DNAJC28 DNM2 DYRK1A E2F3 EDDM3A EDIL3 EEIG2 EGR4 EIF4G3 EPHX2 ERBIN ETV4 ETV6 EVI5 EYA2 EYA4 FABP5 FAM110D FAM20C FAM76B FBXO6 FCHSD2 FCN1 FER1L5 FGGY FOXD2 FOXJ2 FOXP1 FREM2 FRY GADL1 GAL GALNT1 GALNT18 GALNT2 GAS1 GCNT2 GDF10 GDF6 GFI1 GFRAL GJB7 GJE1 GLIS1 GPAM GPATCH2 GPR183 GRM1 GRP GSTA3 GSX1 GUCA2B HABP2 HCFC1 HECW2 HGS HHIPL2 HINT1 HLA-E HLCS HMCN2 HNF4A HOXA6 HTR2A IGFL2 IL17F IL17RC INPP5K INSC INTS7 ITGA3 ITIH1 IZUMO1R KANK4 KCNA4 KCNC2 KCNQ2 KCTD16 KISS1R KLF11 KLK1 LACTBL1 LASP1 LDB3 LDLRAD4 LEFTY2 LMF1 LNPEP LPA LRP5 LRRN2 LVRN LY6D LY96 MACF1 MAFB MAN1C1 MAP2 MAP2K2 MAP2K3 MAP2K6 MAP4 MAP4K4 MAPT MECOM MEOX1 MFGE8 MIB1 MICA MICAL3 MMD MOG MRPL21 MTUS2 MUC2 MUSK MYOM3 MYT1L NANOS1 NBPF1 NCKAP5L NCOA1 NCR2 NDE1 NDRG4 NDUFS4 NECAB3 NELFCD NF2 NFASC NISCH NKAIN3 NKX2-3 NNT NOL11 NPC1L1 NPIPB15 NPM1 NPTX1 NR5A1 NRDC NRP2 NRSN1 NRXN2 NT5C2 NTNG2 OR2A4 OR4D6 OR4K3 OR4N2 OR5AN1 OR6C76 OTOF OTOL1 OTP P3H2 PALM2AKAP2 PANK3 PANX1 PARD3B PAX2 PCDHA2 PDE11A PDE4B PEX14 PGBD5 PGPEP1L PI4KA PICALM PIEZO2 PIF1 PIWIL4 PKHD1L1 PLB1 PLEKHA6 PLXNA2 PNKD PNMA8B POLR1A POU5F2 PPARGC1B PPP1R16B PPP1R17 PRCP PRDM16 PRDM9 PREP PRKAG2 PROK2 PRR16 PRTG PSG3 PSMA1 PSME4 PTK7 PTPN20 PTPRF PTPRU QSOX1 RAB25 RAB3C RAD54L RALYL RAPGEF1 RASGRF2 RASGRP4 RASIP1 RBM24 RBMS3 RD3 REEP1 RGMB RGS9 RIMS2 RNASE1 RNF175 RNF180 RNF182 RNF220 RNH1 RP1L1 RPL21 RPL22L1 RPL7L1 RPN1 RPTOR RSRC2 SAMD5 SCAND3 SCARA3 SCGB1D1 SDC3 SEMA6A SERTM1 SETBP1 SETMAR SHANK2 SHOX2 SIGLEC1 SIPA1L2 SKAP1 SLC11A2 SLC12A8 SLC1A1 SLC22A23 SLC24A4 SLC27A6 SLC35F1 SLC36A2 SLC39A3 SLC46A3 SLC52A3 SLC6A1 SLC9A1 SLIT3 SORCS2 SPATA16 SPDL1 SPEF2 SPSB1 SSTR4 ST3GAL5 ST8SIA5 STK32A STK33 STMND1 SUPT3H SYF2 SYNDIG1 TBC1D8 TCF7 TENT5A TERF1 TGFBR3 THBD TM9SF4 TMEM108 TMEM215 TMEM38B TNF TNFRSF8 TNRC18 TRAPPC9 TRIB1 TRIM71 TRPC6 TRPM8 TSPAN11 TSPYL5 TTYH3 TYR UBAP1L UBE2V2 UBR4 UNC5A UNCX URB1 USH1C USP8 UST UTP6 UTRN UVSSA VAV1 VAV2 VCAN VDAC2 VSTM4 VSTM5 WDHD1 WDR4 WDR41 WDR49 WFIKKN2 WNT11 WNT8B XCR1 XPNPEP1 ZBBX ZBTB17 ZC3H7B ZDHHC7 ZFAT ZFPM2 ZHX2 ZNF12 ZNF136 ZNF250 ZNF280D ZNF385B ZNF396 ZNF488 ZNF490 ZNF556 ZNF564 ZNF704 ZNF706 ZNF707 ZNRF4 ZSWIM5
Column: ADVS-12-e12385-s013.xlsx-Ctrl_filter_PeakAnno-SYMBOL

Genes (628): ABCA8 ABCB5 ABCD2 ABR ACACA ACOXL ACP2 ACTR3B ACVR1 ADAMTS7 ADCY5 ADGRB1 ADGRF5 ADRB2 AGAP3 AGRN AKAP17A ALDH2 ALDH5A1 ALDH8A1 ALG14 ALPK2 AMPD3 ANAPC7 ANKFN1 ANKRD28 ANO6 ANO9 AP2A2 APBA2 APOD AQP7 ARHGAP35 ARHGAP45 ARHGEF3 ARID1A ARMH1 ARRB1 ASB6 ASL ASPG ATE1 ATG10 ATG14 ATOH7 ATP13A2 ATP13A3 ATP6V1E2 ATP8A2 ATPAF1 ATPAF2 B4GALNT2 BAIAP2L2 BARD1 BARHL1 BCAR1 BCAR3 BCL6 BDKRB1 BEND7 BGN BIN3 BMP5 BMP7 BNC2 BPIFB6 BRF2 BTBD3 C12orf75 C14orf180 C1QL1 C20orf203 C5 C6orf15 CA10 CACNA1H CACNA1I CADM4 CALCA CALD1 CALM2 CAMKMT CAMTA1 CARD8 CARM1 CASKIN2 CATSPERD CCDC15 CCDC169 CCDC61 CCL22 CCN1 CCN2 CCN6 CCR7 CD226 CDC42BPA CDCP1 CDH12 CDH4 CDK5RAP1 CDKAL1 CEP170B CEP19 CEP72 CEP85 CES4A CES5A CFAP161 CFAP221 CFAP46 CFAP74 CHN1 CHST1 CHST11 CHST15 CIROZ CKMT2 CLCA2 CMIP CMTM7 CNOT1 CNOT11 CNPY1 CNR1 COG1 COL11A1 COL21A1 COL5A1 COL8A2 COMMD9 COQ8A CORIN CRACD CRHR1 CRIP2 CRISPLD2 CSF3R CSNK2A2 CTAGE9 CTCF CTNND2 CYB5D2 CYP24A1 CYP2R1 CYP2S1 CYP39A1 CYTL1 DAB1 DCDC2C DCLK1 DDX20 DENND3 DHCR24 DLG2 DLG5 DLGAP4 DMRT2 DNAH6 DPF3 DPY19L4 DYM DYNC1I2 EDDM13 EDN1 EEF2K EFCAB9 EGR3 EHMT1 EIF1AD ELMO2 ELP1 ELP3 ELSPBP1 ENDOV ENO4 ENPP1 EPB41 EPB41L5 EPOP EPS8L3 EPX ERMP1 FAM131C FAM178B FAM53A FAT3 FBN2 FERMT1 FGF3 FOXB1 FUT3 FZD2 GAB2 GABBR2 GALK2 GALNT15 GALNT2 GALNT6 GALNTL5 GAST GBP3 GCNT2 GDE1 GDF10 GDPD4 GET4 GFOD2 GMEB1 GNAO1 GNB1 GOLGA4 GPATCH4 GPBAR1 GRHL2 GRID2 GRIK2 GRIK5 GRM5 GSTK1 GTF3A H3-5 HACE1 HDGFL2 HERC4 HIP1R HIVEP1 HLF HLX HSPA1A HTR2A HTT ICE1 IGSF9B IL37 INAFM1 INSC INTS7 IPMK IQCJ-SCHIP1 IQGAP2 IQSEC1 IRAG2 IRF2BP2 ITIH1 KANK4 KAZN KCNC4 KCNH7 KCNH8 KCNS3 KDM4A KHDC1 KHDRBS1 KIF13B KIF1A KIF21B KIF2B KIF9 KL KLF4 KLHDC2 KLHL29 KLHL6 KLK14 KRT38 KRT4 KRT71 KRT8 KRT84 KRT86 LACTBL1 LASP1 LDLRAD2 LGSN LHX2 LHX3 LIPG LMBR1L LMTK3 LPAR2 LRP2 LRP4 LRPAP1 LRRC28 LRRC4B LRRC74A LRRC74B LRRTM3 LSP1 LSS LTBP4 LYPD2 MAEA MAP3K14 MATK MCC MDFI MDM4 MED12L MED16 MEP1A MEST MGAT5 MICAL2 MICAL3 MLPH MOGAT2 MORN1 MPV17 MRC2 MROH1 MROH5 MRPS25 MS4A6E MSR1 MSX1 MT1B MTCH2 MTIF3 MTMR2 MTUS2 MUC5AC MXRA8 MYCL MYF6 MYL10 MYO18A MYO1E MYOM3 MYT1L NAA60 NADSYN1 NAV1 NCAPG2 NCMAP NDFIP1 NDRG2 NECTIN2 NEK5 NELL1 NFX1 NINL NLRC5 NOVA2 NPEPPS NPRL3 NPTX1 NPTX2 NRG2 NRXN2 NSD1 NSMCE2 NT5DC4 NTRK3 NUCB1 NUF2 NUFIP1 NUMA1 NWD1 NXT1 ODAD4 OGFOD3 OSBPL1A OTOR OTP P3H2 P4HB PACSIN2 PAPLN PAQR5 PATJ PBX3 PCDH7 PCGF3 PCSK5 PCYOX1L PDE9A PDS5A PEPD PHGDH PHGR1 PHOSPHO1 PI4KA PIAS4 PIK3R1 PITPNM1 PITPNM2 PKDCC PLB1 PLCL2 PLD1 PLEKHO2 PLK5 PLPPR5 POFUT3 POLN POLR1E PPHLN1 PPM1E PPP2R1B PPP2R2C PRCP PRDM12 PREP PREX1 PRIMA1 PRKAG2 PRKAR2A PRKCE PRKCH PRNP PRP4K PRTG PSMG3 PTCD1 PTHLH PTP4A2 PTPRE PTPRF PTPRG PTPRK PTPRQ PTPRS PYY RAB38 RAB3C RAB40C RAI14 RANBP1 RAP1GAP2 RAPH1 RASGEF1C RBFOX3 RDH13 RELN RFTN2 RFX1 RGMB RGS18 RGS6 RGS9 RHBDF2 RILPL1 RIPK2 RIPOR2 RNASE1 RNF144A RNF19B RNF213 RNH1 RORC RPIA RPL38 RPS27 RPS29 RPTOR RRM2 RRP15 RSPO1 RTEL1 RTN4R RUFY1 RUFY4 SACK1D SAMD4A SAMSN1 SASH1 SBF2 SCN3A SCRN1 SEH1L SELENBP1 SEMA4B SERINC5 SFPQ SFSWAP SGCA SGTB SH3TC1 SHANK2 SHARPIN SHOX SIPA1L2 SIRT5 SLC12A7 SLC16A5 SLC22A23 SLC24A2 SLC25A48 SLC2A8 SLC34A1 SLC36A1 SLC3A1 SLC46A3 SLC6A1 SLC7A14 SLC8A1 SLC9A3 SLC9A8 SLCO4A1 SLIT1 SMAD4 SMARCA2 SMIM47 SNAPC3 SNRNP70 SNRPA SNX27 SOAT2 SOD3 SORCS1 SPECC1 SPINK4 SPNS3 SPON1 SPON2 SPOPL SPTBN4 SRC SSC5D ST6GAL2 ST6GALNAC6 STAG1 STARD13 STARD4 STK39 STRADB STX18 STX2 SUGCT SULF1 SULT6B1 SUMF1 SV2C SYT2 TAC4 TACC3 TBC1D16 TBC1D5 TBCD TBKBP1 TBL1XR1 TBL2 TCF7L2 TECPR2 TEK TELO2 TENT5A TEX2 TG TGM5 THRA TIAM1 TINAGL1 TLE3 TLR5 TLR9 TMCO5A TMEM121 TMEM131 TMEM132D TMEM160 TMEM178B TMEM179 TMEM184B TMEM217 TMEM232 TMEM259 TMEM63A TMEM63B TMEM87A TMEM95 TMPRSS6 TMTC1 TNF TNFRSF10B TNS3 TOP1 TOPAZ1 TOR1A TPO TRIO TRPM2 TRPS1 TSC22D1 TSGA10IP TSHZ3 TSPAN18 TSPAN9 TSPYL5 TSPYL6 TTBK1 TTC4 TTLL9 TXLNG UBE2V2 UBL3 UBR4 UNC13B UNC93B1 USH1G UST VAC14 VGLL4 VIPR2 VIRMA VIT WDR59 WFDC3 WNT5B WNT7A XPC XRCC5 YPEL1 ZBTB10 ZBTB49 ZBTB7C ZCCHC7 ZFX ZFYVE28 ZMIZ1 ZNF467 ZNF488 ZNF623 ZNF704 ZNF730 ZNF786
Column: ADVS-12-e12385-s013.xlsx-UV_filter_PeakAnno-ENSEMBL

Genes (626): ABCA8 ABCB5 ABCD2 ABR ACACA ACOXL ACP2 ACTR3B ACVR1 ADAMTS7 ADCY5 ADGRB1 ADGRF5 ADRB2 AGAP3 AGRN AKAP17A ALDH2 ALDH5A1 ALDH8A1 ALG14 ALPK2 AMPD3 ANAPC7 ANKFN1 ANKRD28 ANO6 ANO9 AP2A2 APBA2 APOD AQP7 ARHGAP35 ARHGAP45 ARHGEF3 ARID1A ARMH1 ARRB1 ASB6 ASL ASPG ATE1 ATG10 ATG14 ATOH7 ATP13A2 ATP13A3 ATP6V1E2 ATP8A2 ATPAF1 ATPAF2 B4GALNT2 BAIAP2L2 BARD1 BARHL1 BCAR1 BCAR3 BCL6 BDKRB1 BEND7 BGN BIN3 BMP5 BMP7 BNC2 BPIFB6 BRF2 BTBD3 C12orf75 C14orf180 C1QL1 C20orf203 C5 C6orf15 CA10 CACNA1H CACNA1I CADM4 CALCA CALD1 CALM2 CAMKMT CAMTA1 CARD8 CARM1 CASKIN2 CATSPERD CCDC15 CCDC169 CCDC61 CCL22 CCN1 CCN2 CCN6 CCR7 CD226 CDC42BPA CDCP1 CDH12 CDH4 CDK5RAP1 CDKAL1 CEP170B CEP19 CEP72 CEP85 CES4A CES5A CFAP161 CFAP221 CFAP46 CFAP74 CHN1 CHST1 CHST11 CHST15 CIROZ CKMT2 CLCA2 CMIP CMTM7 CNOT1 CNOT11 CNPY1 CNR1 COG1 COL11A1 COL21A1 COL5A1 COL8A2 COMMD9 COQ8A CORIN CRACD CRHR1 CRIP2 CRISPLD2 CSF3R CSNK2A2 CTAGE9 CTCF CTNND2 CYB5D2 CYP24A1 CYP2R1 CYP2S1 CYP39A1 CYTL1 DAB1 DCDC2C DCLK1 DDX20 DENND3 DHCR24 DLG2 DLG5 DLGAP4 DMRT2 DNAH6 DPF3 DPY19L4 DYM DYNC1I2 EDDM13 EDN1 EEF2K EFCAB9 EGR3 EHMT1 EIF1AD ELMO2 ELP1 ELP3 ELSPBP1 ENDOV ENO4 ENPP1 EPB41 EPB41L5 EPOP EPS8L3 EPX ERMP1 FAM131C FAM178B FAM53A FAT3 FBN2 FERMT1 FGF3 FOXB1 FUT3 FZD2 GAB2 GABBR2 GALK2 GALNT15 GALNT2 GALNT6 GALNTL5 GAST GBP3 GCNT2 GDE1 GDF10 GDPD4 GET4 GFOD2 GMEB1 GNAO1 GNB1 GOLGA4 GPATCH4 GPBAR1 GRHL2 GRID2 GRIK2 GRIK5 GRM5 GSTK1 GTF3A H3-5 HACE1 HDGFL2 HERC4 HIP1R HIVEP1 HLF HLX HSPA1A HTR2A HTT ICE1 IGSF9B IL37 INAFM1 INSC INTS7 IPMK IQCJ-SCHIP1 IQGAP2 IQSEC1 IRAG2 IRF2BP2 ITIH1 KANK4 KAZN KCNC4 KCNH7 KCNH8 KCNS3 KDM4A KHDC1 KHDRBS1 KIF13B KIF1A KIF21B KIF2B KIF9 KL KLF4 KLHDC2 KLHL29 KLHL6 KLK14 KRT38 KRT4 KRT71 KRT8 KRT84 KRT86 LACTBL1 LASP1 LDLRAD2 LGSN LHX2 LHX3 LIPG LMBR1L LMTK3 LPAR2 LRP2 LRP4 LRPAP1 LRRC28 LRRC4B LRRC74A LRRC74B LRRTM3 LSP1 LSS LTBP4 LYPD2 MAEA MAP3K14 MATK MCC MDFI MDM4 MED12L MED16 MEP1A MEST MGAT5 MICAL2 MICAL3 MLPH MOGAT2 MORN1 MPV17 MRC2 MROH1 MROH5 MRPS25 MS4A6E MSR1 MSX1 MT1B MTCH2 MTIF3 MTMR2 MTUS2 MUC5AC MXRA8 MYCL MYF6 MYL10 MYO18A MYO1E MYOM3 MYT1L NAA60 NADSYN1 NAV1 NCAPG2 NCMAP NDFIP1 NDRG2 NECTIN2 NEK5 NELL1 NFX1 NINL NLRC5 NOVA2 NPEPPS NPRL3 NPTX1 NPTX2 NRG2 NRXN2 NSD1 NSMCE2 NT5DC4 NTRK3 NUCB1 NUF2 NUFIP1 NUMA1 NWD1 NXT1 ODAD4 OGFOD3 OSBPL1A OTOR OTP P3H2 P4HB PACSIN2 PAPLN PAQR5 PATJ PBX3 PCDH7 PCGF3 PCSK5 PCYOX1L PDE9A PDS5A PEPD PHGDH PHGR1 PHOSPHO1 PI4KA PIAS4 PIK3R1 PITPNM1 PITPNM2 PKDCC PLB1 PLCL2 PLD1 PLEKHO2 PLK5 PLPPR5 POFUT3 POLN POLR1E PPHLN1 PPM1E PPP2R1B PPP2R2C PRCP PRDM12 PREP PREX1 PRIMA1 PRKAG2 PRKAR2A PRKCE PRKCH PRNP PRP4K PRTG PSMG3 PTCD1 PTHLH PTP4A2 PTPRE PTPRF PTPRG PTPRK PTPRQ PTPRS PYY RAB38 RAB3C RAB40C RAI14 RANBP1 RAP1GAP2 RAPH1 RASGEF1C RBFOX3 RDH13 RELN RFTN2 RFX1 RGMB RGS18 RGS6 RGS9 RHBDF2 RILPL1 RIPK2 RIPOR2 RNASE1 RNF144A RNF19B RNF213 RNH1 RORC RPIA RPL38 RPS27 RPS29 RPTOR RRM2 RRP15 RSPO1 RTEL1 RTN4R RUFY1 RUFY4 SACK1D SAMD4A SAMSN1 SASH1 SBF2 SCN3A SCRN1 SEH1L SELENBP1 SEMA4B SERINC5 SFPQ SFSWAP SGCA SGTB SH3TC1 SHANK2 SHARPIN SHOX SIPA1L2 SIRT5 SLC12A7 SLC16A5 SLC22A23 SLC24A2 SLC25A48 SLC2A8 SLC34A1 SLC36A1 SLC3A1 SLC46A3 SLC6A1 SLC7A14 SLC8A1 SLC9A3 SLC9A8 SLCO4A1 SLIT1 SMAD4 SMARCA2 SNAPC3 SNRNP70 SNRPA SNX27 SOAT2 SOD3 SORCS1 SPECC1 SPINK4 SPNS3 SPON1 SPON2 SPOPL SPTBN4 SRC SSC5D ST6GAL2 ST6GALNAC6 STAG1 STARD13 STARD4 STK39 STRADB STX18 STX2 SUGCT SULF1 SULT6B1 SV2C SYT2 TAC4 TACC3 TBC1D16 TBC1D5 TBCD TBKBP1 TBL1XR1 TBL2 TCF7L2 TECPR2 TEK TELO2 TENT5A TEX2 TG TGM5 THRA TIAM1 TINAGL1 TLE3 TLR5 TLR9 TMCO5A TMEM121 TMEM131 TMEM132D TMEM160 TMEM178B TMEM179 TMEM184B TMEM217 TMEM232 TMEM259 TMEM63A TMEM63B TMEM87A TMEM95 TMPRSS6 TMTC1 TNF TNFRSF10B TNS3 TOP1 TOPAZ1 TOR1A TPO TRIO TRPM2 TRPS1 TSC22D1 TSGA10IP TSHZ3 TSPAN18 TSPAN9 TSPYL5 TSPYL6 TTBK1 TTC4 TTLL9 TXLNG UBE2V2 UBL3 UBR4 UNC13B UNC93B1 USH1G UST VAC14 VGLL4 VIPR2 VIRMA VIT WDR59 WFDC3 WNT5B WNT7A XPC XRCC5 YPEL1 ZBTB10 ZBTB49 ZBTB7C ZCCHC7 ZFX ZFYVE28 ZMIZ1 ZNF467 ZNF488 ZNF623 ZNF704 ZNF730 ZNF786
Column: ADVS-12-e12385-s013.xlsx-UV_filter_PeakAnno-SYMBOL

Genes (638): AAAS ABCA13 ABR ABTB3 ACAA2 ACOX1 ACOXL ACTL9 ACYP2 ADAMTS17 ADCK1 ADGRB1 ADGRG1 ADGRL4 ADO AGBL4 AHR ALDH3A2 ALDH3B2 ALG10 ALG10B ALPG AMBRA1 ANAPC4 ANK1 ANKH ANO3 ANO9 ANXA1 AP3S2 APBA2 APC2 APOBEC1 APOBEC3A APPL2 ARHGAP23 ARHGAP25 ARHGAP35 ARHGEF3 ARHGEF39 ARHGEF4 ARID2 ARK2C ARNT ARSF ARVCF ATF7IP ATIC ATOH8 ATP6V0D1 ATP6V1H ATXN2L AVPR1A BARD1 BASP1 BCDIN3D BDKRB2 BICC1 BMP7 BOLL BPNT2 BRAF BTBD2 C12orf76 C17orf113 C19orf25 C1orf216 C8orf34 CACNA1C CACNA1I CACNA1S CACNG8 CALCA CAMSAP2 CAPN12 CASZ1 CCDC192 CCDC57 CCDC9 CCL17 CCL18 CCN3 CCNE1 CCSER2 CCT8L2 CD180 CD209 CD300A CD300LB CD5 CD72 CD82 CD93 CDC27 CDCP1 CDH17 CDH18 CDH22 CDK5RAP1 CEL CEP170B CEP72 CES4A CFAP221 CFAP53 CHD1 CHD6 CHM CHMP6 CHRNA4 CIROZ CITED4 CNBD1 CNBD2 CNEP1R1 CNGB1 CNOT11 CNTNAP5 COBL COL11A1 COL13A1 COL15A1 COL18A1 COL21A1 COL22A1 COL5A1 COMMD10 COQ8A CORO2A CPEB4 CRACR2B CREB5 CRHR1 CRISPLD1 CROCC CRY2 CSF3R CSMD3 CSNK2A3 CST1 CTIF CTNNBIP1 CTSB CXCL17 CXXC1 CYRIA CYSLTR2 DAG1 DBN1 DCAF12 DCAF4L2 DCDC2C DCN DCSTAMP DCTN4 DDOST DEPDC1 DGKB DGKH DHRS3 DLEU7 DLG2 DMXL2 DNAH5 DNAI2 DNAJC11 DOCK8 DOK4 DPF3 DPP6 DPT DTX1 DUSP15 DUSP26 DUSP4 DUXB DYRK1A ECE1 EDA EDN1 EFCAB6 EFNA2 EFR3A EIF2AK1 EIF3B ENPP1 ENPP2 EPB41 EPHA3 EPOP EPPK1 ERC2 ERCC1 ERG EYA1 EYA4 FAF1 FAM114A2 FAM117B FAM20A FAM216B FAM53A FAM76B FASN FBRSL1 FBXL7 FBXW5 FGD5 FLRT1 FOXI2 FOXP1 FRMD4B FRS2 GAB2 GABBR2 GADD45B GALNT15 GARIN4 GATA5 GCC2 GDPD4 GGT5 GIP GIPC1 GLI2 GNA14 GNAZ GPATCH11 GPR137B GPR146 GPR156 GPX4 GPX7 GREB1L GRID1 GRIN2C GSE1 GTF2H4 GTF3A GUCA1A GZMA HDAC11 HECW1 HERC2 HES4 HGH1 HK1 HLA-F HLX HM13 HMGCR HSPA12B HTR1B HTR1E HTR5A IER5L IFFO2 IFT140 IGFBP5 IKZF2 IL17RA IMPA1 INO80C INO80D INSC INTS4 IPMK IRX5 ITGA9 ITPK1 JAG1 KCNB1 KCNG1 KCNH5 KCNJ12 KCNK4 KCTD1 KCTD15 KDM4C KHDRBS3 KHK KIF26A KIFC3 KLF6 KLHL22 KLHL29 KRT33A LARS2 LASP1 LBR LCE2A LDB2 LHFPL6 LHX3 LIN9 LMNTD1 LMTK2 LPAR1 LRATD2 LRPAP1 LRRC32 LRRC36 LRRC7 LSM7 MAGI1 MAP1B MAP1LC3A MAP3K5 MAP3K9 MARK3 MAST3 MATN3 MBD5 MCF2L MCFD2 MDFIC2 MED13L MED15 MED30 MEGF11 MEGF8 MELK MGAT5 MIF4GD MLLT1 MMACHC MMUT MOV10 MRPL27 MRPL32 MSX2 MTMR4 MUC16 MUC2 MUC3A MUCL1 MVK MYH11 MYH7 NAA60 NAALADL2 NAV1 NCK1 NCOR1 NDUFAF2 NEK6 NEUROG3 NFATC2 NFX1 NINL NIPAL4 NKD2 NLRC5 NLRP5 NNT NR1D2 NR3C1 NR4A1 NSD2 NSFL1C NSG2 NSMCE2 NSMCE3 NSMF NTRK3 NWD1 OAZ2 ODR4 ONECUT3 OR10A5 OR2B6 OSTM1 OTOG OTOR P2RX3 P2RX5 PAK1 PANK4 PARP11 PAWR PCMTD1 PDCD4 PDE10A PDE4B PDE4D PDXDC1 PDXK PELI2 PHACTR3 PHYHIP PIAS4 PLA2G6 PLB1 PLD1 PLEKHA7 PLEKHG4B PLK5 PLPP3 PLXNA2 PNLIPRP3 PNMA2 POLA2 POLR1E POLR3E POU3F2 PPARGC1B PPM1E PPP1R9A PPP1R9B PPP2R1B PRAMEF11 PRDM16 PRDX5 PRELID2 PREP PRKG1 PROCR PROM2 PROP1 PRRT3 PTCD1 PTGS1 PTPRM PTPRU PUM3 PXDN QPRT RAB32 RALGDS RALGPS1 RANBP1 RARB RASL11A RASSF7 RBFOX3 RBM19 RBM33 RBPMS2 RCC1L RCN1 REPS1 RGCC RGS20 RGS6 RIC8A RIMBP2 RIMOC1 RIN2 RIOK1 RNF145 RNF212 ROBO2 ROGDI RPA1 RPAP3 RPS6 RRAS2 RRP15 RUNX1 SAMD5 SAPCD2 SARAF SARNP SCAMP1 SDC2 SEC23B SEH1L SEL1L2 SEMA3B SEMA6A SEMA6C SENP1 SEPTIN10 SEPTIN9 SERGEF SETBP1 SETD5 SGMS1 SH3TC1 SH3TC2 SHANK2 SHB SHH SHISAL1 SHISAL2B SHOX SINHCAF SIPA1L2 SKI SKIC8 SLA SLC13A4 SLC17A6 SLC22A10 SLC22A12 SLC23A2 SLC25A15 SLC25A37 SLC25A5 SLC25A51 SLC2A8 SLC34A1 SLC35B3 SLC35F1 SLC35F3 SLC44A2 SLC44A4 SLC4A1AP SLC4A7 SLC5A9 SLC6A20 SLC6A9 SLF1 SMAD3 SMAGP SMAP1 SMARCA2 SMNDC1 SMURF2 SNRPA1 SNRPB SNTG1 SNX24 SOHLH1 SORCS1 SOWAHC SOX6 SPATA16 SPATA21 SPIDR SPIRE1 SRBD1 SRGAP3 SRSF6 SSBP2 SSH1 SSUH2 ST18 ST3GAL1 ST3GAL2 ST3GAL5 ST6GAL2 STAB2 STAC3 STC2 STIM2 STK3 STPG1 STUM STX1B STX3 SULT4A1 SUPT3H SUSD1 SYT16 SYT2 SYT7 TACO1 TAF1B TANGO2 TBC1D31 TBC1D9B TBKBP1 TCF7L2 TDRD15 TENM4 TG TGFBR1 TGFBR2 TGFBR3 TLE3 TLE4 TMEM132B TMEM135 TMEM150A TMEM18 TMEM184B TMIE TMTC1 TNFSF4 TNR TNS2 TNS3 TOM1L1 TOP1MT TOP6BL TRAPPC10 TRAPPC12 TRARG1 TRIM33 TRIO TRPC6 TRPM1 TRPS1 TRPV3 TSLP TSN TSPAN10 TUBB6 TXNIP UBAC1 UBE2E2 UBTD1 UCK1 UNG USP31 USP47 UVRAG UXS1 VDAC1 VGLL3 VPREB1 VPS13D VWA3A WNT8A WNT9A WSCD1 WWP2 XPC YIPF1 YPEL3 ZBBX ZBTB40 ZCCHC2 ZKSCAN8 ZMYND8 ZNF101 ZNF112 ZNF385D ZNF423 ZNF475 ZNF536 ZNF710 ZNF718 ZNF750 ZNF860 ZNRF1 ZWILCH
Column: ADVS-12-e12385-s013.xlsx-UV2_filter_PeakAnno-ENSEMBL

Genes (640): AAAS ABCA13 ABR ABTB3 ACAA2 ACOX1 ACOXL ACTL9 ACYP2 ADAMTS17 ADCK1 ADGRB1 ADGRG1 ADGRL4 ADO AGBL4 AHR ALDH3A2 ALDH3B2 ALG10 ALG10B ALPG AMBRA1 ANAPC4 ANK1 ANKH ANO3 ANO9 ANXA1 AP3S2 APBA2 APC2 APOBEC1 APOBEC3A APPL2 ARHGAP23 ARHGAP25 ARHGAP35 ARHGEF3 ARHGEF39 ARHGEF4 ARID2 ARK2C ARNT ARSF ARVCF ATF7IP ATIC ATOH8 ATP6V0D1 ATP6V1H ATXN2L AVPR1A BARD1 BASP1 BCDIN3D BDKRB2 BICC1 BMP7 BOLL BPNT2 BRAF BTBD2 C12orf76 C17orf113 C19orf25 C1orf216 C8orf34 CACNA1C CACNA1I CACNA1S CACNG8 CALCA CAMSAP2 CAPN12 CASZ1 CCDC192 CCDC57 CCDC9 CCL17 CCL18 CCN3 CCNE1 CCSER2 CCT8L2 CD180 CD209 CD300A CD300LB CD5 CD72 CD82 CD93 CDC27 CDCP1 CDH17 CDH18 CDH22 CDK5RAP1 CEL CEP170B CEP72 CES4A CFAP221 CFAP53 CHD1 CHD6 CHM CHMP6 CHRNA4 CIROZ CITED4 CNBD1 CNBD2 CNEP1R1 CNGB1 CNOT11 CNTNAP5 COBL COL11A1 COL13A1 COL15A1 COL18A1 COL21A1 COL22A1 COL5A1 COMMD10 COQ8A CORO2A CPEB4 CRACR2B CREB5 CRHR1 CRISPLD1 CROCC CRY2 CSF3R CSMD3 CSNK2A3 CST1 CTIF CTNNBIP1 CTSB CXCL17 CXXC1 CYRIA CYSLTR2 DAG1 DBN1 DCAF12 DCAF4L2 DCDC2C DCN DCSTAMP DCTN4 DDOST DEPDC1 DGKB DGKH DHRS3 DLG2 DMXL2 DNAH5 DNAI2 DNAJC11 DOCK8 DOK4 DPF3 DPP6 DPT DTX1 DUSP15 DUSP26 DUSP4 DUXB DYRK1A ECE1 EDA EDN1 EFCAB6 EFNA2 EFR3A EIF2AK1 EIF3B ENPP1 ENPP2 EPB41 EPHA3 EPOP EPPK1 ERC2 ERCC1 ERG EYA1 EYA4 FAF1 FAM114A2 FAM117B FAM20A FAM216B FAM53A FAM76B FASN FBRSL1 FBXL7 FBXW5 FGD5 FLRT1 FOXI2 FOXP1 FRMD4B FRS2 GAB2 GABBR2 GADD45B GALNT15 GARIN4 GATA5 GCC2 GDPD4 GGT5 GIP GIPC1 GLI2 GNA14 GNAZ GPATCH11 GPR137B GPR146 GPR156 GPX4 GPX7 GREB1L GRID1 GRIN2C GSE1 GTF2H4 GTF3A GUCA1A GZMA HDAC11 HECW1 HERC2 HES4 HGH1 HK1 HLA-F HLX HM13 HMGCR HSPA12B HTR1B HTR1E HTR5A IER5L IFFO2 IFT140 IGFBP5 IKZF2 IL17RA IMPA1 INO80C INO80D INSC INTS4 IPMK IRX5 ITGA9 ITPK1 JAG1 KCNB1 KCNG1 KCNH5 KCNJ12 KCNK4 KCTD1 KCTD15 KDM4C KHDRBS3 KHK KIF26A KIFC3 KLF6 KLHL22 KLHL29 KRT33A LARS2 LASP1 LBR LCE2A LDB2 LHFPL6 LHX3 LIN9 LMNTD1 LMTK2 LPAR1 LRATD2 LRPAP1 LRRC32 LRRC36 LRRC7 LSM7 MAGI1 MAP1B MAP1LC3A MAP3K5 MAP3K9 MARK3 MAST3 MATN3 MBD5 MCF2L MCFD2 MDFIC2 MED13L MED15 MED30 MEGF11 MEGF8 MELK MGAT5 MIF4GD MLLT1 MMACHC MMUT MOV10 MRPL27 MRPL32 MSX2 MTMR4 MUC16 MUC2 MUC3A MUCL1 MVK MYH11 MYH7 NAA60 NAALADL2 NAV1 NCK1 NCOR1 NDUFAF2 NEK6 NEUROG3 NFATC2 NFX1 NINL NIPAL4 NKD2 NLRC5 NLRP5 NNT NPBWR1 NR1D2 NR3C1 NR4A1 NSD2 NSFL1C NSG2 NSMCE2 NSMCE3 NSMF NTRK3 NWD1 OAZ2 ODR4 ONECUT3 OR10A5 OR2B6 OSTM1 OTOG OTOR P2RX3 P2RX5 PAK1 PALM2AKAP2 PANK4 PANO1 PARP11 PAWR PCMTD1 PDCD4 PDE10A PDE4B PDE4D PDXDC1 PDXK PELI2 PHACTR3 PHYHIP PIAS4 PLA2G6 PLB1 PLD1 PLEKHA7 PLEKHG4B PLK5 PLPP3 PLXNA2 PNLIPRP3 PNMA2 POLA2 POLR1E POLR3E POU3F2 PPARGC1B PPM1E PPP1R9A PPP1R9B PPP2R1B PRAMEF11 PRDM16 PRDX5 PRELID2 PREP PRKG1 PROCR PROM2 PROP1 PRRC2B PRRT3 PTCD1 PTGS1 PTPRM PTPRU PUM3 PXDN QPRT RAB32 RALGDS RALGPS1 RANBP1 RARB RASL11A RASSF7 RBFOX3 RBM19 RBM33 RBPMS2 RCC1L RCN1 REPS1 RGCC RGS20 RGS6 RIC8A RIMBP2 RIMOC1 RIN2 RIOK1 RNF145 RNF212 ROBO2 ROGDI RPA1 RPAP3 RPS6 RRAS2 RRP15 SAMD5 SAPCD2 SARAF SARNP SCAMP1 SDC2 SEC23B SEH1L SEL1L2 SEMA3B SEMA6A SEMA6C SENP1 SEPTIN10 SEPTIN9 SERGEF SETBP1 SETD5 SGMS1 SH3TC1 SH3TC2 SHANK2 SHB SHH SHISAL1 SHISAL2B SHOX SINHCAF SIPA1L2 SKI SKIC8 SLA SLC13A4 SLC17A6 SLC22A10 SLC22A12 SLC23A2 SLC25A15 SLC25A37 SLC25A5 SLC25A51 SLC2A8 SLC34A1 SLC35B3 SLC35F1 SLC35F3 SLC44A2 SLC44A4 SLC4A1AP SLC4A7 SLC5A9 SLC6A20 SLC6A9 SLF1 SMAD3 SMAGP SMAP1 SMARCA2 SMNDC1 SMURF2 SNRPA1 SNRPB SNTG1 SNX24 SOHLH1 SORCS1 SOWAHC SOX6 SPATA16 SPATA21 SPATS1 SPIDR SPIRE1 SRBD1 SRGAP3 SRSF6 SSBP2 SSH1 SSUH2 ST18 ST3GAL1 ST3GAL2 ST3GAL5 ST6GAL2 STAB2 STAC3 STC2 STIM2 STK3 STPG1 STUM STX1B STX3 SULT4A1 SUPT3H SUSD1 SYT16 SYT2 SYT7 TACO1 TAF1B TANGO2 TBC1D31 TBC1D9B TBKBP1 TCF7L2 TDRD15 TENM4 TG TGFBR1 TGFBR2 TGFBR3 TLE3 TLE4 TMEM132B TMEM135 TMEM150A TMEM18 TMEM184B TMIE TMTC1 TNFSF4 TNR TNS2 TNS3 TOM1L1 TOP1MT TOP6BL TRAPPC10 TRAPPC12 TRARG1 TRIM33 TRIO TRPC6 TRPM1 TRPS1 TRPV3 TSLP TSN TSPAN10 TUBB6 TXNIP UBAC1 UBE2E2 UBTD1 UCK1 UNG USP31 USP47 UVRAG UXS1 VDAC1 VGLL3 VPREB1 VPS13D VWA3A WNT8A WNT9A WSCD1 WWP2 XPC YIPF1 YPEL3 ZBBX ZBTB40 ZCCHC2 ZKSCAN8 ZMYND8 ZNF101 ZNF112 ZNF385D ZNF423 ZNF536 ZNF710 ZNF718 ZNF750 ZNF860 ZNRF1 ZWILCH
Column: ADVS-12-e12385-s013.xlsx-UV2_filter_PeakAnno-SYMBOL

Paper: PMC12376587 (part 6 of 6)
